Paper: PMC8819339
Gene lists read by software from the paper's tables and supplementary files (Rummagene). Names were converted to human gene symbols, whatever the organism studied; row order is not kept.

Column: CAS-113-478-s001.docx-0-Table_S1_The_function_of_28_proteins_in_the_LC-MS_MS_data_1
Caption: 100 kDa were screened by molecular weight for the Score Sequest HT sequence (Table **S1**)  Table S1  Click here for additional data file
Genes (25): ACLY, ATP2A2, ATP4A, CROCC, EIF4G1, ERBB2, FAM120A, FLII, GTF2I, IQGAP1, LAMB3, LAMC2, MOV10, MTHFD1, PC, POTEF, POTEJ, RRBP1, SLK, SND1, SUPT16H, TNPO2, TTF2, UNC45A, UPF1
